Paper: PMC6539629
Gene lists read by software from the paper's tables and supplementary files (Rummagene). Names were converted to human gene symbols, whatever the organism studied; row order is not kept.

Column: ijerph-16-01555.nxml--Subtypes
Caption: selected. Seven primer pairs were used to amplify the SSU rRNA gene of Blastocystis (**Table 2**)  PCR genotyping data of Blastocystis isolatesST1ST2ST3ST4ST5ST6ST7
Genes (6): CD82, CRYBG1, DENND2B, MMP11, SDCBP, ST7
